Paper: PMC9763632
Source: Rummagene, which extracts columns of genes from supplementary tables. Genes are given as human symbols even where the study used another organism, and not in the table's order.

Column: mmc3.xlsx-CRISPRa_activityscore-Basic_information_of_CRISPRa_activityscore_dataset
Caption: Supplementary data 3
Genes (234): CDKN1C, PITPNB, TACC3, FOSB, MXD4, ARHGEF2, TPST2, MAML2, PTMA, MAML3, FOXA1, COL1A1, CITED1, INCENP, MCOLN3, TUBB4B, ASF1A, ZC3H18, WNK4, COL2A1, PLK1, HDGFL2, RGL2, ST3GAL6, TFAP2A, HOXA13, GLB1L2, PRTG, KIF2C, CLASP1, MAP2K6, MAP4K3, GATA2, CCND3, SLC7A1, CEBPB, SERTAD2, DLX2, IGF2BP3, B3GNT5, IRF1, ZNF318, TMEM263, DUSP9, PLEKHO2, TUBA1C, B3GALT4, NABP2, TSC22D1, KDELR2, FOXL2NB, ZC3HAV1, RPS8, CSRNP1, NEUROG2, BPGM, PHF3, SET, ETS2, TMSB4X, TFAP2C, MAP2K3, ZBTB44, KDELR1, MAP4, PPP2R5D, SLC6A9, ARID1A, SERTAD1, MAT2A, WDR5, PITX1, MEIS1, PPP2R5A, SSBP3, MAP4K5, SLC6A14, MYC, CNNM4, CBFA2T3, CDKN1B, GNAI2, RHOXF2B, RREB1, PTPN9, RNF213, IKZF3, OSR2, POU3F2, JUN, CKS1B, SETD5, SLC7A2, SLC4A2, GATA1, IGDCC3, PRDM1, RHOXF2, CKAP2, SGK1, DLGAP5, TBX3, TGFBR2, SAMD1, S1PR2, SOS1, ZIC2, GAB2, STIL, PLK4, SIX4, SLC38A2, FOXO4, SERPINH1, SLC4A1, SGO2, BAK1, TOB1, PSRC1, PDS5A, NUCLEOLIN, CPD, MXI1, FAM3C, TEX30, ARRDC3, NIT1, FOXA3, SH3BP5, PEG10, PIK3CB, HES7, TSC22D4, MARCKSL1, CCNF, TUBB2A, EGR1, CDKN1A, TP73, LYL1, KIF18A, HIF1A, HK2, RNF8, JMJD1C, SIRT1, ATL1, MAP7D1, INTS15, CBARP, BCORL1, UBTF, VPS54, EEF1A1, TIGD4, RC3H1, PTPN13, CLDN6, ANP32B, CEBPE, HNF4A, CEBPA, B4GALNT1, ZBTB2, IER5L, IRX5, KIF11, BCR, FBXO9, GLG1, CRTC3, MIDN, AHR, SLC30A10, IGF2BP1, HOXC13, BCL2L11, TBX2, ZBTB1, MED14, LHX1, CNN1, RRM1, UBASH3B, GTSE1, CELF2, FEV, KIF4A, BIK, HMGN2, PTPN1, ITM2B, TEX19, SLC7A3, CBL, HOXB9, SPRED1, ISL2, MAPK1, PPP1R3B, SNAI1, MIDEAS, ARFIP1, GALNT2, SPI1, MEIS2, PGC, RUNX1T1, ZBTB10, TUBA1B, GADD45A, ZBTB25, PAX2, FOXL2, EP300, GAL3ST1, NCOA3, NDFIP1, KLF1, RPRD1A, STING1, KMT2A, SLC25A40, ZEB2, HEXIM1, ST3GAL5, FOXF1, UBASH3A, GCH1, KIF18B, MEX3B, PTPN12, KLF16, WNK3
